Paper: PMC5435826
Gene lists read by software from the paper's tables and supplementary files (Rummagene). Names were converted to human gene symbols, whatever the organism studied; row order is not kept.

Column: fcimb-07-00193.nxml--Gene; Table6.XLSX-Sheet4-Unnamed_1
Caption: other, for the microarray cohort and the validation cohorts are shown in Tables 5, **6**  RTqPCR differential expression analysis results using samples from the validation cohort of microbial keratitis patientsCXCL5CXCL6CCL20CCL3L1CXCL1CXCL8IL1BTNFIL17AIL23AIFNGIL18IL12BTREM1CYTL1AQP9CLEC4ACLEC7AFCER1GFCN1FPR1SCARA3TLR2TLR4MARCONLRP3COL1A1COL5A1KERAKRT6BALDH1A1MMP1MMP10MMP12MMP28MMP7MMP9ADAM19PI3S100A7S100A9DEFB4BSERPINA1TIMP1TIMP3
Genes (45): ADAM19, ALDH1A1, AQP9, CCL20, CCL3L1, CLEC4A, CLEC7A, COL1A1, COL5A1, CXCL1, CXCL5, CXCL6, CXCL8, CYTL1, DEFB4B, FCER1G, FCN1, FPR1, IFNG, IL12B, IL17A, IL18, IL1B, IL23A, KERA, KRT6B, MARCO, MMP1, MMP10, MMP12, MMP28, MMP7, MMP9, NLRP3, PI3, S100A7, S100A9, SCARA3, SERPINA1, TIMP1, TIMP3, TLR2, TLR4, TNF, TREM1

Column: Table4.XLSX-Genes_unique_or_common_to_BK_FK-List_of_genes_differentially_expressed_uniquely_in_BK_or_FK_or_common_to_both_BK_and_FK
Caption: to both BK and FK (n = 339; 250 upregulated and 89 downregulated; Table **S4**)  Gene ontology enrichment analysis for the differentially expressed genes common to both bacterial and fungal keratitis: biological process (BP_FAT), molecular function (MF_FAT), and cellular component (CC_FAT) terms from DAVID v6.8  Click here for additional data file
Genes (535): ABCA6, ACKR1, ACP5, ACSL5, ADA2, ADAM19, ADAM8, ADAMDEC1, ADAP2, ADGRE2, ADGRE3, ADGRG2, ADH1A, ADH7, ADORA2A, ADORA3, ADRB2, AGR2, AHNAK, AIF1, AKR1C2, ALDH1A1, ALDH3A1, ALDH3A2, ALOX5, ALOX5AP, ALPL, ANGPTL4, ANGPTL5, ANGPTL7, ANTXR2, ANXA3, AP1S2, APOC1, APOE, AQP1, AQP9, ARHGAP15, ARHGAP25, ARHGAP30, ARHGAP9, ARRB2, ASGR1, ASIP, BASP1, BATF, BCAT1, BID, BMP4, BST2, BTK, C10orf105, C14orf132, C1QB, C1QC, C1QTNF1, C3AR1, C5AR1, C5orf46, CA2, CAMP, CASP5, CCDC3, CCK, CCL13, CCL2, CCL20, CCL22, CCL3, CCL3L1, CCL3L3, CCL4L1, CCL4L2, CCL5, CCL7, CCL8, CCR1, CCRL2, CD14, CD163, CD2, CD209, CD247, CD300A, CD300C, CD33, CD34, CD3D, CD48, CD53, CD68, CD69, CD74, CD84, CD86, CD93, CEACAM3, CFH, CHI3L2, CHST6, CLDN5, CLEC4A, CLEC5A, CMTM2, CMTM6, COL1A1, COL22A1, COL3A1, COL5A1, COL8A1, COL8A2, COLGALT2, CORO1A, COX7A1, COXFA4L3, CPXM2, CRTAC1, CSF1R, CSF2RA, CSF3R, CSRP2, CTSF, CTSL, CTSS, CTSV, CTSZ, CXCL1, CXCL10, CXCL13, CXCL14, CXCL16, CXCL2, CXCL5, CXCL6, CXCL8, CXCR4, CYB5R4, CYBB, CYFIP2, CYP26A1, CYP27A1, CYRIB, CYTH4, CYTIP, CYTL1, DAPL1, DCDC1, DEPP1, DHRS9, DKK3, DOCK10, DOCK2, DOCK8, DPEP2, DRAM1, DSG1, ECM1, ECRG4, EFHD1, ELF3, EMILIN2, EMX2, ENPP1, ENTREP1, EPB41L3, EPHX2, EPSTI1, ERICH5, ERO1A, EVA1C, EVI2A, EVI2B, F10, FA2H, FAM107A, FBLN5, FBP1, FCER1G, FCGR1A, FCGR2A, FCGR2B, FCGR3B, FCN1, FCRLB, FERMT3, FFAR2, FGD3, FGR, FHOD3, FOSB, FOXQ1, FPR1, FPR2, FPR3, FYB1, G0S2, GALNT15, GAPT, GBP1, GBP5, GCA, GIMAP4, GJB4, GJB6, GK, GLIPR1, GLT8D2, GMFG, GNG2, GPR65, GPR68, GPR84, GPRC5C, GPSM3, GPX2, GRP, GSTM3, GZMA, GZMB, HAVCR2, HBA2, HBB, HBZ, HCK, HCLS1, HCST, HEPH, HES1, HES5, HIF1A, HK2, HK3, HLA-B, HLA-DMA, HLA-DMB, HLA-DPA1, HLA-DQA1, HLA-DRA, HLA-DRB1, HLA-DRB3, HLA-DRB4, HLA-DRB5, HLA-F, HLF, HMOX1, HTRA1, IFI30, IGFBP2, IGFBP3, IGFBP6, IGSF6, IL10RA, IL11RA, IL18BP, IL18RAP, IL1A, IL1B, IL1R2, IL1RN, IL24, IL4I1, IL4R, IL6, IL7R, INMT, IRAK2, IRAK3, IRF8, IRX2, ISG15, ISLR, ITGA10, ITGAM, ITGAX, ITGB2, ITGB7, ITGBL1, JAM3, JAML, KAZALD1, KERA, KIT, KLF4, KLK6, KLRB1, KRT12, KRT16, KRT3, KRT4, KRT6B, KRT6C, KYNU, LAMB2, LAMC2, LAPTM5, LAT2, LCP1, LCP2, LILRA2, LILRA3, LILRA5, LILRA6, LILRB2, LILRB3, LILRB4, LMNB1, LPXN, LRG1, LRP4, LRRC25, LST1, LTB, LY86, LY96, LYN, LYPD6B, LYZ, MAMDC2, MARCO, MATK, MATN2, MCEMP1, MFAP4, MFNG, MGARP, MGP, MMP1, MMP10, MMP12, MMP7, MMP9, MOXD1, MPP1, MS4A4A, MS4A6A, MS4A7, MSLN, MT1X, MTURN, MUCL1, MXD1, MYO1F, MYO1G, MYOC, NAMPT, NCF2, NCF4, NCKAP1L, NEK6, NFE2, NINJ1, NLRP3, NOD2, NPL, NQO1, NRIP3, NRP1, NRROS, NTRK2, OLFML1, OLFML2B, OLFML3, OLR1, ORM1, OSCAR, OSM, P2RY13, PARVG, PAX6, PDE4B, PDGFD, PDGFRL, PDLIM7, PDXK, PFKFB3, PGBD3, PHACTR1, PHGDH, PI3, PIK3AP1, PILRA, PIR, PLA2G2A, PLA2G7, PLAC9, PLAUR, PLCG2, PLEK, PLEKHB2, PLEKHO1, PLEKHO2, PLIN2, PLLP, PLSCR1, PLTP, PMEPA1, PPBP, PRDM8, PRKCB, PRODH, PROK2, PSAT1, PTGDS, PTGER4, PTGS2, PTPN6, PTPRE, PTPRO, RAB31, RAC2, RAP1GAP, RAPGEF3, RARRES2, RASAL3, RASD1, RASSF2, RCAN2, RESF1, RFTN1, RGS19, RILPL2, RIPK2, RIPK4, RNASE1, RNF150, RNF39, RP2, S100A12, S100A7, S100A7A, S100A8, S100A9, S100P, SAA2, SAMSN1, SASH3, SBSN, SCG5, SCGB2A1, SCIN, SCNN1A, SERPINA1, SERPINA5, SERPINB4, SERPINB7, SERPINE1, SERPINF1, SETBP1, SH2B3, SH3BGRL2, SH3GL3, SH3KBP1, SIGLEC10, SIGLEC14, SIGLEC5, SIRPA, SKAP2, SLA, SLAMF8, SLAMF9, SLC11A1, SLC15A3, SLC16A10, SLC22A17, SLC43A2, SLC43A3, SLC47A1, SLC4A11, SLC7A7, SLCO2B1, SLPI, SMCO4, SNX10, SOD2, SOD3, SOX15, SPARCL1, SPI1, SPINK1, SPOCK1, SPP1, SPRR2A, SPRR2D, SPRR2F, SPRR3, SRGN, STEAP1, STEAP3, STX11, SUSD2, SVEP1, SYBU, SYK, TBXAS1, TCEAL2, TENT5B, TFPI2, TGFBR3, TGM3, THBS4, THY1, TLR4, TLR8, TM4SF19, TMEM100, TMEM140, TMEM158, TMEM176A, TMEM71, TNC, TNF, TNFAIP6, TNFRSF1B, TNFSF13B, TNFSF14, TOB1, TREM1, TRIM36, TRPV2, TSC22D1, TTYH3, TWIST1, TYROBP, UPB1, VCAN, VIT, VNN2, VSIG4, WAS, WFDC1, WIPF1, ZBTB16, ZEB2, ZMYND15, ZNF750

Column: Table1.XLSX-Primers_used_for_TLDA_Expt-TABLE_S1_Details_of_primers_used_for_RTqPCR_TLDA_Experiment_Life_Technologies_USA
Caption: Primers were selected from Taqman (Life Technologies, New York, USA) gene expression assays (Table **S1**)  Details of primers used for RTqPCR TLDA Experiment (Life Technologies, USA)  Click here for additional data file
Genes (48): ADAM19, ALDH1A1, AQP9, CCL20, CCL3L1, CLEC4A, CLEC7A, COL1A1, COL5A1, CXCL1, CXCL5, CXCL6, CXCL8, CYTL1, DEFB4A, FCER1G, FCN1, FPR1, GAPDH, HPRT1, IFNG, IL12B, IL17A, IL18, IL1B, IL23A, KERA, KRT6B, MARCO, MMP1, MMP10, MMP12, MMP28, MMP7, MMP9, NLRP3, PI3, RPP30, S100A7, S100A9, SCARA3, SERPINA1, TIMP1, TIMP3, TLR2, TLR4, TNF, TREM1

Column: Table5.XLSX-genes_in_each_cluster-Gene_name
Caption: - see Figure S2. Exploration of GO enrichment for each cluster (detailed in Table **S5**)  Gene ontology term enrichment analysis for each of the seven most highly connected gene clusters in the network co-expression analysis (using DAVID v6.8). Normalized expression intensities of all differentially expressed genes in the bacterial and fungal keratitis vs. control comparisons used to create network graph in Miru)  Click here for additional data file
Genes (481): ABCA6, ACP5, ACSL5, ADA2, ADAM19, ADAM8, ADAMDEC1, ADAP2, ADGRE2, ADGRE3, ADGRG2, ADH1A, ADH7, ADORA2A, ADRB2, AGR2, AHNAK, AIF1, ALDH1A1, ALDH3A1, ALDH3A2, ALOX5, ALOX5AP, ALPL, ANGPTL5, ANGPTL7, ANTXR2, AP1S2, APOC1, APOE, AQP1, AQP9, ARHGAP15, ARHGAP25, ARHGAP30, ARHGAP9, ARRB2, ASGR1, ASIP, BASP1, BATF, BCAT1, BID, BMP4, BST2, BTK, C10orf105, C14orf132, C1QB, C1QC, C3AR1, C5AR1, C5orf46, CA2, CAMP, CASP5, CCK, CCL13, CCL2, CCL20, CCL22, CCL3, CCL3L1, CCL3L3, CCL4L1, CCL4L2, CCL5, CCL7, CCR1, CCRL2, CD14, CD163, CD2, CD209, CD247, CD300A, CD300C, CD33, CD34, CD3D, CD48, CD53, CD68, CD69, CD74, CD84, CD86, CD93, CEACAM3, CFH, CHST6, CLEC4A, CLEC5A, CMTM2, CMTM6, COL1A1, COL3A1, COL5A1, COL8A1, COL8A2, COLGALT2, CORO1A, COX7A1, COXFA4L3, CPXM2, CRTAC1, CSF1R, CSF2RA, CSF3R, CSRP2, CTSF, CTSL, CTSS, CTSV, CTSZ, CXCL1, CXCL14, CXCL16, CXCL5, CXCL6, CXCL8, CXCR4, CYB5R4, CYBB, CYFIP2, CYP27A1, CYRIB, CYTH4, CYTIP, CYTL1, DAPL1, DCDC1, DKK3, DOCK10, DOCK2, DOCK8, DPEP2, DRAM1, DSG1, ECM1, ECRG4, EFHD1, ELF3, EMILIN2, EMX2, ENPP1, ENTREP1, EPB41L3, EPHX2, EPSTI1, ERICH5, ERO1A, EVA1C, EVI2A, EVI2B, F10, FA2H, FAM107A, FBLN5, FBP1, FCER1G, FCGR1A, FCGR2A, FCGR2B, FCGR3B, FCN1, FCRLB, FERMT3, FFAR2, FGD3, FGR, FHOD3, FOXQ1, FPR1, FPR2, FPR3, FYB1, G0S2, GALNT15, GAPT, GBP1, GBP5, GCA, GIMAP4, GJB4, GK, GLIPR1, GLT8D2, GMFG, GNG2, GPR65, GPR68, GPR84, GPRC5C, GPSM3, GRP, GSTM3, GZMA, HAVCR2, HBZ, HCK, HCLS1, HCST, HEPH, HES1, HES5, HK2, HK3, HLA-B, HLA-DMA, HLA-DMB, HLA-DPA1, HLA-DQA1, HLA-DRA, HLA-DRB3, HLA-DRB4, HLA-F, HLF, HMOX1, HTRA1, IFI30, IGFBP2, IGFBP6, IGSF6, IL10RA, IL11RA, IL18BP, IL18RAP, IL1A, IL1B, IL1R2, IL24, IL4I1, IL4R, IL7R, INMT, IRAK2, IRAK3, IRF8, IRX2, ISLR, ITGA10, ITGAM, ITGAX, ITGB2, ITGB7, ITGBL1, JAM3, JAML, KAZALD1, KERA, KIT, KLF4, KLRB1, KRT12, KRT16, KRT3, KRT6B, KYNU, LAMB2, LAPTM5, LAT2, LCP1, LCP2, LILRA2, LILRA3, LILRA5, LILRA6, LILRB2, LILRB3, LILRB4, LMNB1, LPXN, LRG1, LRP4, LRRC25, LST1, LTB, LY86, LY96, LYN, LYPD6B, LYZ, MAMDC2, MARCO, MATK, MATN2, MCEMP1, MFAP4, MFNG, MGARP, MMP1, MMP12, MMP9, MOXD1, MPP1, MS4A4A, MS4A6A, MS4A7, MSLN, MT1X, MTURN, MUCL1, MXD1, MYO1F, MYO1G, MYOC, NAMPT, NCF2, NCF4, NCKAP1L, NEK6, NFE2, NINJ1, NLRP3, NOD2, NPL, NQO1, NRIP3, NRP1, NRROS, NTRK2, OLFML1, OLFML2B, OLFML3, ORM1, OSCAR, OSM, P2RY13, PARVG, PAX6, PDE4B, PDGFD, PDGFRL, PDLIM7, PDXK, PFKFB3, PGBD3, PHACTR1, PHGDH, PI3, PIK3AP1, PILRA, PIR, PLA2G7, PLAC9, PLAUR, PLCG2, PLEK, PLEKHO1, PLEKHO2, PLIN2, PLLP, PLSCR1, PLTP, PPBP, PRDM8, PRKCB, PRODH, PROK2, PSAT1, PTGDS, PTGER4, PTPN6, PTPRE, PTPRO, RAB31, RAC2, RAP1GAP, RAPGEF3, RASAL3, RASSF2, RCAN2, RESF1, RFTN1, RGS19, RILPL2, RIPK2, RIPK4, RNF39, RP2, S100A12, S100A8, S100A9, S100P, SAMSN1, SASH3, SCG5, SCGB2A1, SCIN, SCNN1A, SERPINA1, SERPINA5, SERPINB4, SERPINB7, SERPINF1, SETBP1, SH2B3, SH3BGRL2, SH3GL3, SH3KBP1, SIGLEC10, SIGLEC14, SIGLEC5, SIRPA, SKAP2, SLA, SLAMF8, SLAMF9, SLC11A1, SLC15A3, SLC16A10, SLC22A17, SLC43A2, SLC43A3, SLC47A1, SLC4A11, SLC7A7, SLCO2B1, SLPI, SMCO4, SNX10, SOD2, SOD3, SOX15, SPI1, SPINK1, SPOCK1, SPP1, SPRR2A, SPRR2D, SPRR2F, SRGN, STEAP1, STEAP3, STX11, SUSD2, SVEP1, SYBU, SYK, TBXAS1, TCEAL2, TENT5B, TGFBR3, TGM3, THBS4, THY1, TLR4, TLR8, TM4SF19, TMEM100, TMEM140, TMEM158, TMEM176A, TMEM71, TNC, TNF, TNFAIP6, TNFRSF1B, TNFSF13B, TNFSF14, TOB1, TREM1, TRIM36, TRPV2, TSC22D1, TTYH3, TWIST1, TYROBP, UPB1, VCAN, VIT, VNN2, VSIG4, WAS, WFDC1, WIPF1, ZBTB16, ZEB2, ZMYND15, ZNF750

Column: Table3.XLSX-Fungal_v_Control-Unnamed_1
Caption: expressed in both bacterial and fungal ulcers compared to control tissue (shown in Table **S3**)  List of differentially expressed genes, fold changes, and false-discovery rate (FDR) adjusted p-values in the three microarray pairwise comparisons (FK vs. C, BK vs. C, and BK vs. FK)  Click here for additional data file
Genes (367): ABCA6, ACP5, ADA2, ADAM19, ADAM8, ADAMDEC1, ADAP2, ADGRE2, ADGRG2, ADH1A, ADH7, ADORA2A, AGR2, AIF1, AKR1C2, ALDH1A1, ALDH3A1, ALDH3A2, ALOX5, ALOX5AP, ANGPTL4, ANGPTL5, ANGPTL7, APOC1, APOE, AQP1, AQP9, ARHGAP25, ARHGAP30, ARHGAP9, ASGR1, ASIP, BCAT1, BST2, BTK, C10orf105, C14orf132, C1QB, C1QC, C1QTNF1, C3AR1, C5orf46, CA2, CAMP, CCK, CCL13, CCL20, CCL22, CCL3, CCL3L1, CCL3L3, CCL4L1, CCL4L2, CCL5, CCL7, CCL8, CCR1, CCRL2, CD14, CD163, CD209, CD247, CD300A, CD300C, CD33, CD3D, CD48, CD53, CD68, CD69, CD74, CD86, CD93, CFH, CHI3L2, CHST6, CLEC4A, CLEC5A, COL1A1, COL22A1, COL3A1, COL5A1, COLGALT2, CORO1A, COXFA4L3, CRTAC1, CSF1R, CSF2RA, CSF3R, CSRP2, CTSV, CTSZ, CXCL10, CXCL13, CXCL5, CXCL6, CXCL8, CXCR4, CYBB, CYFIP2, CYTH4, CYTIP, CYTL1, DAPL1, DCDC1, DEPP1, DHRS9, DKK3, DOCK10, DOCK2, DOCK8, DSG1, ECRG4, EFHD1, EMILIN2, EPSTI1, ERICH5, EVI2B, FA2H, FAM107A, FBP1, FCER1G, FCGR1A, FCGR2A, FCGR2B, FCGR3B, FCN1, FCRLB, FERMT3, FFAR2, FGD3, FGR, FOSB, FOXQ1, FPR1, FPR2, FPR3, G0S2, GALNT15, GBP5, GIMAP4, GJB4, GJB6, GK, GLIPR1, GMFG, GPR68, GPR84, GPSM3, GPX2, GRP, GSTM3, GZMB, HAVCR2, HBA2, HBB, HCK, HCLS1, HCST, HES1, HES5, HK3, HLA-DMA, HLA-DMB, HLA-DPA1, HLA-DQA1, HLA-DRA, HLA-DRB3, HLA-DRB4, HLF, HTRA1, IFI30, IGFBP3, IGFBP6, IGSF6, IL18BP, IL1B, IL1RN, IL24, IL4I1, IL7R, INMT, IRAK3, IRF8, ISG15, ITGA10, ITGAM, ITGAX, ITGB2, ITGB7, ITGBL1, JAML, KERA, KLF4, KLK6, KRT12, KRT16, KRT3, KRT4, KRT6B, KYNU, LAPTM5, LAT2, LCP1, LILRA2, LILRA3, LILRA5, LILRA6, LILRB3, LILRB4, LPXN, LRG1, LRP4, LRRC25, LST1, LTB, LY86, LYN, LYPD6B, LYZ, MAMDC2, MARCO, MATK, MATN2, MCEMP1, MFNG, MGARP, MMP1, MMP10, MMP12, MMP7, MMP9, MS4A6A, MSLN, MTURN, MUCL1, MYO1F, MYO1G, MYOC, NAMPT, NCF2, NCF4, NCKAP1L, NEK6, NINJ1, NLRP3, NOD2, NQO1, NRIP3, NRROS, NTRK2, OLFML2B, OLFML3, ORM1, OSCAR, OSM, PARVG, PAX6, PDLIM7, PDXK, PGBD3, PHACTR1, PI3, PILRA, PIR, PLA2G7, PLAC9, PLAUR, PLCG2, PLEK, PLEKHO1, PLEKHO2, PLLP, PLTP, PMEPA1, PPBP, PRKCB, PROK2, PSAT1, PTGDS, PTPN6, PTPRO, RAB31, RAC2, RAP1GAP, RARRES2, RASAL3, RASD1, RASSF2, RFTN1, RGS19, RNASE1, RNF39, S100A7, S100A7A, S100A8, S100A9, S100P, SAA2, SAMSN1, SASH3, SBSN, SCG5, SCGB2A1, SCIN, SERPINA1, SERPINB4, SERPINB7, SERPINE1, SH2B3, SH3BGRL2, SH3GL3, SH3KBP1, SIGLEC14, SIRPA, SLA, SLAMF8, SLAMF9, SLC11A1, SLC15A3, SLC22A17, SLC43A2, SLC4A11, SLC7A7, SLCO2B1, SLPI, SOD2, SOD3, SPARCL1, SPI1, SPINK1, SPOCK1, SPP1, SPRR2A, SPRR2D, SPRR2F, SPRR3, SRGN, STEAP3, SUSD2, SYBU, SYK, TBXAS1, TGFBR3, THBS4, THY1, TLR8, TM4SF19, TMEM140, TMEM158, TMEM176A, TNC, TNF, TNFAIP6, TNFRSF1B, TNFSF13B, TREM1, TRIM36, TRPV2, TSC22D1, TTYH3, TYROBP, VCAN, VNN2, VSIG4, WAS, ZBTB16

Column: Table3.XLSX-Bacterial_v_Control-Unnamed_1
Genes (487): ABCA6, ACKR1, ACP5, ACSL5, ADA2, ADAM19, ADAM8, ADAMDEC1, ADAP2, ADGRE2, ADGRE3, ADGRG2, ADH1A, ADORA2A, ADORA3, ADRB2, AGR2, AHNAK, AIF1, ALDH1A1, ALDH3A1, ALOX5, ALOX5AP, ALPL, ANGPTL4, ANGPTL5, ANGPTL7, ANTXR2, ANXA3, AP1S2, APOC1, APOE, AQP1, AQP9, ARHGAP15, ARHGAP25, ARHGAP30, ARHGAP9, ARRB2, ASIP, BASP1, BATF, BCAT1, BID, BMP4, BTK, C10orf105, C14orf132, C1QB, C1QC, C3AR1, C5AR1, C5orf46, CA2, CASP5, CCDC3, CCK, CCL13, CCL2, CCL20, CCL3, CCL3L1, CCL3L3, CCL4L1, CCL4L2, CCL5, CCL7, CCL8, CCR1, CCRL2, CD14, CD163, CD2, CD209, CD247, CD300A, CD300C, CD33, CD34, CD3D, CD48, CD53, CD68, CD69, CD74, CD84, CD86, CD93, CEACAM3, CFH, CHI3L2, CHST6, CLDN5, CLEC4A, CLEC5A, CMTM2, CMTM6, COL3A1, COL8A1, COL8A2, COLGALT2, CORO1A, COX7A1, COXFA4L3, CPXM2, CRTAC1, CSF1R, CSF2RA, CSF3R, CSRP2, CTSF, CTSL, CTSS, CXCL1, CXCL14, CXCL16, CXCL2, CXCL5, CXCL6, CXCL8, CXCR4, CYB5R4, CYBB, CYFIP2, CYP26A1, CYP27A1, CYRIB, CYTH4, CYTIP, CYTL1, DAPL1, DCDC1, DEPP1, DKK3, DOCK10, DOCK2, DOCK8, DPEP2, DRAM1, ECM1, ECRG4, EFHD1, ELF3, EMILIN2, EMX2, ENPP1, ENTREP1, EPB41L3, EPHX2, EPSTI1, ERICH5, ERO1A, EVA1C, EVI2A, EVI2B, F10, FA2H, FAM107A, FBLN5, FBP1, FCER1G, FCGR2A, FCGR2B, FCGR3B, FCN1, FCRLB, FERMT3, FFAR2, FGD3, FGR, FHOD3, FOSB, FOXQ1, FPR1, FPR2, FPR3, FYB1, G0S2, GAPT, GBP1, GBP5, GCA, GIMAP4, GJB4, GJB6, GK, GLIPR1, GLT8D2, GMFG, GNG2, GPR65, GPR84, GPRC5C, GPSM3, GRP, GSTM3, GZMA, HAVCR2, HBZ, HCK, HCLS1, HCST, HEPH, HES1, HES5, HIF1A, HK2, HK3, HLA-B, HLA-DMA, HLA-DMB, HLA-DPA1, HLA-DQA1, HLA-DRA, HLA-DRB1, HLA-DRB3, HLA-DRB4, HLA-DRB5, HLA-F, HLF, HMOX1, HTRA1, IFI30, IGFBP2, IGFBP3, IGFBP6, IGSF6, IL10RA, IL11RA, IL18BP, IL18RAP, IL1A, IL1B, IL1R2, IL1RN, IL24, IL4I1, IL4R, IL6, IL7R, INMT, IRAK2, IRAK3, IRF8, IRX2, ISLR, ITGA10, ITGAM, ITGAX, ITGB2, ITGBL1, JAM3, JAML, KAZALD1, KERA, KIT, KLK6, KLRB1, KRT12, KRT16, KRT3, KRT4, KRT6B, KRT6C, KYNU, LAMB2, LAMC2, LAPTM5, LAT2, LCP1, LCP2, LILRA2, LILRA3, LILRA5, LILRA6, LILRB2, LILRB3, LILRB4, LMNB1, LPXN, LRG1, LRP4, LRRC25, LST1, LTB, LY96, LYN, LYPD6B, LYZ, MAMDC2, MARCO, MATK, MATN2, MCEMP1, MFAP4, MFNG, MGARP, MGP, MMP1, MMP10, MMP12, MMP7, MMP9, MOXD1, MPP1, MS4A4A, MS4A6A, MS4A7, MSLN, MT1X, MTURN, MUCL1, MXD1, MYO1F, MYO1G, MYOC, NAMPT, NCF2, NCF4, NCKAP1L, NFE2, NINJ1, NLRP3, NOD2, NPL, NRIP3, NRP1, NTRK2, OLFML1, OLFML2B, OLFML3, OLR1, ORM1, OSCAR, OSM, P2RY13, PARVG, PAX6, PDE4B, PDGFD, PDGFRL, PDLIM7, PFKFB3, PGBD3, PHACTR1, PHGDH, PI3, PIK3AP1, PILRA, PIR, PLA2G2A, PLA2G7, PLAC9, PLAUR, PLCG2, PLEK, PLEKHB2, PLEKHO2, PLIN2, PLLP, PLSCR1, PLTP, PPBP, PRDM8, PRKCB, PRODH, PROK2, PSAT1, PTGDS, PTGER4, PTGS2, PTPN6, PTPRE, RAB31, RAC2, RAP1GAP, RAPGEF3, RASD1, RASSF2, RCAN2, RESF1, RFTN1, RGS19, RILPL2, RIPK2, RIPK4, RNASE1, RNF150, RNF39, RP2, S100A12, S100A7, S100A8, S100A9, S100P, SAA2, SAMSN1, SASH3, SCG5, SCGB2A1, SCIN, SCNN1A, SERPINA1, SERPINA5, SERPINB4, SERPINB7, SERPINE1, SERPINF1, SETBP1, SH2B3, SH3BGRL2, SH3GL3, SH3KBP1, SIGLEC10, SIGLEC14, SIGLEC5, SIRPA, SKAP2, SLA, SLAMF8, SLC11A1, SLC15A3, SLC16A10, SLC22A17, SLC43A2, SLC43A3, SLC47A1, SLC4A11, SLC7A7, SLCO2B1, SLPI, SMCO4, SNX10, SOD2, SOD3, SOX15, SPARCL1, SPI1, SPINK1, SPOCK1, SPP1, SRGN, STEAP1, STX11, SUSD2, SVEP1, SYBU, SYK, TBXAS1, TCEAL2, TENT5B, TFPI2, TGFBR3, TGM3, THBS4, THY1, TLR4, TLR8, TMEM100, TMEM140, TMEM158, TMEM71, TNC, TNF, TNFAIP6, TNFRSF1B, TNFSF13B, TNFSF14, TOB1, TREM1, TRIM36, TSC22D1, TTYH3, TWIST1, TYROBP, UPB1, VCAN, VIT, VNN2, VSIG4, WAS, WFDC1, WIPF1, ZBTB16, ZEB2, ZMYND15, ZNF750
